Paper: PMC9219178
Source: Rummagene, which extracts columns of genes from supplementary tables. Genes are given as human symbols even where the study used another organism, and not in the table's order.

Column: 12859_2022_4805_MOESM11_ESM.xls-Sheet1-Additional_file_11_Table_S4_Multivariate_Cox_regression_analysis_of_12_genes_for_risk_signature_construction
Caption: 12 genes, we carried out multivariate Cox regression analysis in TCGA cohort (Additional file **11**)  Additional file 11: Table S4. Multivariate Cox regression analysis of 12 genes for risk signature construction
Genes (12): ALAS1, DYNC1H1, EPO, FTCD, RANBP1, SPP1, ATP1B3, GP1BA, MTMR2, MMP1, ADA, IL15RA

Column: 12859_2022_4805_MOESM10_ESM.xls-Sheet1-Additional_file_10_Table_S3_Characteristic_genes_with_significant_prognostic_value
Caption: with overall survival (OS) (P < 0.001, C-index ≥ 0.6) (Fig. 4A, Additional file **10**)  Additional file 10: Table S3. Characteristic genes with significant prognostic value
Genes (33): MTMR2, PIK3R1, ALDH2, HDAC2, GP1BA, RANBP1, ATP1B3, MMP1, EPO, RAN, NDRG1, CXCL5, BAK1, ESR1, CCNE2, FTCD, CHEK1, GTSE1, RRM2, COL18A1, CCNB2, LECT2, E2F2, GHR, SPP1, CCNB1, IL15RA, ADA, ALAD, CDK4, DYNC1H1, PLCB3, ALAS1
